Paper: PMC8788607
Source: Rummagene, which extracts columns of genes from supplementary tables. Genes are given as human symbols even where the study used another organism, and not in the table's order.

Column: AJA-24-5.nxml--Unnamed_0
Caption: **Table 2**  Overview of spermatogonial stem cell markers in human, monkey, mouse, cattle, goat, sheep, and pigBMI1CD9CDH1DBAFOXO1FGFR3GFRα1GPR125ID4ITGB1ITGA6LIN28NANOS2NGN3OCT4PAX7PLZFRETSALL4SOHLH1THY1UCHL1UTF1
Genes (21): ADGRA3, BMI1, CD9, CDH1, FGFR3, FOXO1, ID4, ITGA6, ITGB1, LIN28A, NANOS2, PAX7, POU5F1, RET, RPS19, SALL4, SOHLH1, THY1, UCHL1, UTF1, ZBTB16
